Paper: PMC9327554
Source: Rummagene, which extracts columns of genes from supplementary tables. Genes are given as human symbols even where the study used another organism, and not in the table's order.

Column: advancesADV2021006347-suppl2.xlsx-Tabelle1-Unnamed_0
Caption: Click here for additional data file
Genes (148): USP32 SMAD6 SLC1A5 GATA1 ZFPM1 CNTNAP3 EDC4 ATAD3B VWA8 PUS1 SLIT3 FCRL4 CREB3 SLC25A36 C1orf141 CCDC90B DGKD SLTM PCDHGB1 IFIH1 CHRM3 NOTCH2 THADA RHEX WDR97 VRK1 COL4A4 MYLK ST18 SORBS3 SPPL2C LTK C3 HCK CD5L FAM217A AMZ1 SESN2 SOX18 HS3ST6 TUBGCP4 KCNH3 TGM7 PCDHB7 TTC12 GTF2IRD2 PAX7 BBOX1 GJA3 USP40 PKD1L1 ASXL1 PYROXD1 PCDHB14 TAB2 GRSF1 ADGRF5 OR7A17 KCNG1 SMOX POTEI DLC1 SH3TC1 JMJD6 SCN3A C18orf54 ACSM5 CIT SPATA6 EYS UVSSA TNXB EFCAB14 PXDN TNRC6A UROD IFT172 PHRF1 LONRF3 SYT17 APBA3 SCIN COQ10A PLEKHA4 SPEG DDI1 ACAD11 TMEM244 MUC22 SCRN3 TREML2 PUM2 ARHGEF17 BEAN1 POTEH ZC3H3 TM4SF19 ANKRD11 SLC30A6 PGAM5 B4GALNT4 PIK3CD ZNF71 B4GALT2 GIPC2 PLXNB2 HRH4 PRR35 RGPD8 ING4 DNAJC25 GPRIN2 MDFI TECPR2 GART CEP83 ZNF510 SCNN1D CR1L USH2A DRC3 OBSCN MEF2D NLRP2 MIEF1 ZNF716 ZNF30 EIPR1 ZP4 BTBD6 COL5A3 OR5AS1 TMTC1 TACC2 IFT140 HOMER2 BCAT2 APC GTF3C2 CSTF2T GIMAP6 ANKRD17 NPIPB11 DNAH9 CRACR2B DHX16 FN1 MRC1
